Paper: PMC12885861
Gene lists read by software from the paper's tables and supplementary files (Rummagene). Names were converted to human gene symbols, whatever the organism studied; row order is not kept.

Column: VCP-54-428-s002.docx-0-Unnamed_0
Genes (6): ITGB2, CD14, CD5, CD4, CD8A, CR2
